Gene lists read by software from the paper's tables and supplementary files (Rummagene). Names were converted to human gene symbols, whatever the organism studied; row order is not kept.

Genes (439): ACE2, ACP6, ADA, ADAMTS13, ADGRE2, ADGRG1, ADGRG2, ADM, AGER, AGR2, AGRP, AHCY, AIFM1, ALDH1A1, ALDH3A1, AMBP, AMN, ANGPT1, ANGPT2, ANGPTL1, ANGPTL7, ANXA11, ANXA4, APEX1, APLP1, ARG1, ARNT, ARTN, ATP6AP2, AXIN1, BACH1, BAG6, BAMBI, BANK1, BID, BIRC2, BMP6, BOC, BTC, BTN3A2, CA12, CA13, CA14, CA5A, CALCA, CALR, CANT1, CAPG, CASP8, CCDC80, CCL11, CCL13, CCL17, CCL19, CCL2, CCL20, CCL23, CCL25, CCL28, CCL3, CCL4, CCL7, CCL8, CD164, CD1C, CD244, CD274, CD28, CD2AP, CD4, CD40, CD40LG, CD5, CD79B, CD83, CD84, CDCP1, CDH2, CDHR5, CDSN, CEACAM8, CES2, CHRDL2, CKAP4, CLEC1A, CLEC4A, CLEC4C, CLEC4D, CLEC4G, CLEC5A, CLEC6A, CLEC7A, CLMP, CLSPN, CLSTN2, CLUL1, CNTN2, CNTNAP2, COMT, CRH, CRKL, CSF1, CSNK1D, CST5, CTRC, CTSH, CTSL, CTSO, CX3CL1, CXADR, CXCL1, CXCL10, CXCL11, CXCL12, CXCL5, CXCL6, CXCL8, CXCL9, DAB2, DAPP1, DCBLD2, DCN, DCTN1, DDC, DECR1, DFFA, DGKZ, DIABLO, DKK1, DNER, DPP10, DPP6, DPP7, DSG4, EDAR, EDIL3, EGFL7, EGLN1, EIF4EBP1, EIF4G1, EIF5A, ENAH, ENO2, ENPP7, ENTPD2, ENTPD5, ENTPD6, EPO, ERBIN, F2R, F3, FABP2, FABP6, FABP9, FAM3B, FAM3C, FBP1, FCGR2B, FCRL1, FCRL3, FCRL6, FES, FGF19, FGF2, FGF21, FGF23, FGR, FKBP1B, FKBP4, FLT3LG, FOSB, FOXO1, FST, FXYD5, GAL, GALNT10, GALNT3, GDF2, GDNF, GH1, GHRL, GLB1, GLO1, GLRX, GRAP2, HAO1, HAVCR1, HBEGF, HCLS1, HDGF, HEXIM1, HGF, HMOX1, HNMT, HPGDS, HSD11B1, HSPB1, ICA1, IDUA, IFNG, IFNLR1, IGFBPL1, IKBKG, IL10, IL10RA, IL10RB, IL12B, IL12RB1, IL13, IL15RA, IL16, IL17A, IL17C, IL17D, IL18, IL18R1, IL1A, IL1RN, IL2, IL20, IL20RA, IL22RA1, IL24, IL2RB, IL33, IL36R, IL4, IL4R, IL5, IL6, IL7, INPPL1, IRAK1, IRAK4, IRF9, ITGA11, ITGA6, ITGB1BP1, ITGB1BP2, ITGB6, ITGB7, ITM2A, JUN, KITLG, KLK10, KLRD1, KPNA1, KRT19, KYAT1, LAG3, LAMP3, LAT2, LEP, LGALS9, LHB, LIF, LIFR, LILRA5, LILRB4, LPL, LRIG1, LRP1, LRP11, LTA, LTA4H, LY75, MAEA, MAGED1, MAP4K5, MARCO, MASP1, MAX, MCFD2, MEP1B, MERTK, METAP1, METRNL, MGMT, MILR1, MMP1, MMP10, MMP12, MMP7, MVK, NADK, NBN, NCF2, NCR1, NECTIN2, NF2, NFATC3, NGF, NOMO1, NOS3, NPDC1, NPPB, NPPC, NPTXR, NQO2, NRTN, NTF3, NTF4, NUB1, NUCB2, OLR1, OSCAR, OSM, PADI2, PAG1, PAPPA, PARP1, PDCD1, PDCD1LG2, PDGFB, PDGFC, PDP1, PGF, PIGR, PIK3AP1, PILRB, PLAU, PLIN1, PLXDC1, PLXNA4, PON2, PPM1B, PPP1R2, PPP1R9B, PRDX1, PRDX3, PRDX5, PRELP, PRKAB1, PRKCQ, PRKRA, PRSS27, PRSS8, PSIP1, PSMA1, PTH1R, PTK7, PTN, PTPRJ, PTX3, PVALB, PXN, QDPR, RARRES1, RASA1, RASSF2, RCOR1, REG4, REN, RIGI, RNASE3, ROR1, RRM2B, RTN4R, S100A12, S100P, SDC4, SELPLG, SEMA3F, SERPINA12, SERPINA9, SERPINB6, SERPINB8, SH2B3, SH2D1A, SIGLEC7, SIRT2, SIRT5, SIT1, SLAMF1, SLAMF7, SMAD1, SNAP23, SOD2, SORT1, SOST, SPON2, SPRY2, SRC, SRPK2, SSC4D, ST3GAL1, STAMBP, STC1, STK4, STX8, STXBP3, SULT1A1, SUMF2, TANK, TEK, TFF2, TGFA, TGFB1, TGM2, THBD, THBS2, THOP1, THPO, TIGAR, TINAGL1, TMPRSS15, TNF, TNFRSF10A, TNFRSF10B, TNFRSF11A, TNFRSF11B, TNFRSF13B, TNFRSF9, TNFSF10, TNFSF11, TNFSF12, TNFSF14, TNNI3, TOP2B, TPSAB1, TRAF2, TREM1, TRIM21, TRIM5, TSHB, TSLP, TXNDC5, TYMP, TYRO3, USP8, VASH1, VCAN, VEGFA, VEGFD, VSIG2, WAS, XCL1, YES1, ZBTB16
Column: NIHMS1948172-supplement-6.xlsx-S5_1-Unnamed_0; NIHMS1948172-supplement-6.xlsx-S5_1-Unnamed_6; NIHMS1948172-supplement-6.xlsx-S5_1-Unnamed_58
Caption: similarly resolved a group of inflammation-related cytokines, namely IL-6, IL-18, and TNF (Figure 5C; **Table S5.1**)

Genes (197): ACTB, ACTR3, ANKRD44, ANXA2R, AREG, ARHGDIB, ARPC2, ATP5F1B, ATP5MG, ATP5PB, ATP6V1E1, B2M, BBLN, BCL7B, BCLAF1, BTG1, BTG2, BUB3, C12orf75, C19orf53, CALM1, CAMK4, CASP4, CBLB, CCDC124, CCDC25, CD247, CD27, CD52, CD7, CD74, CD8A, CD8B, CD99, CDC42SE2, CFL1, CHCHD10, CHCHD7, CITED2, CLEC2B, CNBP, COX16, CST7, DDX39A, DDX5, DEDD2, DGKA, DNAJB1, DNAJC7, DPP7, DUSP1, EIF4A2, EIF4B, EIF4H, ESCO1, FGFBP2, FKBP11, FKBP5, FOSB, FTL, G3BP2, GABARAP, GADD45B, GAPDH, GCC2, GNLY, GPS1, GZMA, GZMB, GZMH, GZMK, HCLS1, HCST, HLA-B, HNRNPC, HOPX, HSPD1, ICAM3, IER2, IFITM2, IL7R, ITGB2, JAK1, JUNB, KLRB1, KRT10, LAPTM5, LCK, LDHB, LDLRAP1, LEF1, LTB, LY9, MAL, MANF, MDH2, MIF, MYL6, NACA, NARF, NCR3, NDFIP1, NDUFB9, NDUFS6, NELL2, NKAP, NKG7, NKTR, NOL7, NOP58, NOSIP, NUCKS1, OCIAD2, ORMDL3, OST4, OXNAD1, PCBP2, PFDN2, PFDN5, PFN1, PHB2, PLAC8, PNRC1, PPP1CC, PPP1R2, PPP2R5C, PRDX5, PRKAG1, PRKAR1A, PRRC2C, PSMB2, PSMB9, PSMD6, PTPRCAP, PYURF, RBMX, RCSD1, REX1BD, RGS10, S100A4, SAP18, SCML4, SELL, SERPINB1, SF1, SH3BGRL3, SHISA5, SIRT2, SKP1, SLC2A3, SMARCA5, SMG1, SOD1, SP100, SPG7, SQSTM1, SRSF5, SRSF7, STMP1, TAF1D, TBC1D10C, TC2N, TEX264, TGFBR2, TLN1, TMEM243, TMEM248, TMEM256, TMEM50A, TMEM50B, TMEM59, TMX4, TNFAIP3, TPST2, TRAM1, TRAPPC3, TSC22D3, TSC22D4, TSTD1, TXK, TXNIP, UBE2D3, UBL5, UBXN1, UQCRB, UQCRQ, VDAC2, WASF2, WDR74, WDR83OS, WIPF1, XRCC6, YTHDC1, YWHAQ, ZBTB38, ZFP36, ZFP36L2
Column: NIHMS1948172-supplement-2.xlsx-S1_6-Unnamed_0; NIHMS1948172-supplement-2.xlsx-S1_6-Unnamed_217; NIHMS1948172-supplement-2.xlsx-S1_7-Unnamed_0
Caption: COVID-19 patients with varying acute disease severities as quantified through the WHO ordinal scale (**Table S1.1**)

Paper: PMC10729740
